Paper: PMC12436529
Gene lists read by software from the paper's tables and supplementary files (Rummagene). Names were converted to human gene symbols, whatever the organism studied; row order is not kept.

Column: 12265_2025_10635_MOESM6_ESM.xlsx-Supplementary_Table_S5-Unnamed_1
Genes (25): ARHGAP6 ARVCF ATG2A BCL2A1 CLEC2B CLSTN1 DAB2 F2R FLNA HCFC1 JCHAIN LMNA NCR3 OSBPL7 PDGFA PILRB PITPNM2 PRF1 SAMD9 SH3TC2 STON2 TAF7 TXN VCL ZBED11

Column: 12265_2025_10635_MOESM7_ESM.xlsx-Supplementary_Table_S6-Supplementary_Table_S6_Univariate_logistic_regression_analysis_of_7_consistently_differentially_expressed_genes_DEGs_in_IS_patients
Genes (7): BCL2A1 CLEC2B JCHAIN SAMD9 TAF7 TXN ZBED11
